Paper: PMC11145856
Gene lists read by software from the paper's tables and supplementary files (Rummagene). Names were converted to human gene symbols, whatever the organism studied; row order is not kept.

Column: 12014_2024_Article_9489.nxml-Table_2-Proteins
Genes (11): DHX37, DPY19L4, FCGBP, FGB, FN1, H2AC25, PRDX1, PRG4, SACS, VWF, ZSWIM9

Column: 12014_2024_9489_MOESM1_ESM.xlsx-Table_S1-Unnamed_1
Genes (207): A1BG, A2M, ABCA12, ABCC10, ACTB, ADIPOQ, AFM, AGT, AHSG, ALB, AMBP, ANO6, APCS, APOA1, APOA2, APOA4, APOB, APOC1, APOC3, APOC4, APOD, APOE, APOF, APOH, APOL1, APOM, ATP5F1B, ATRN, AZGP1, BRF1, BRIP1, BTD, C1QA, C1QB, C1QC, C1R, C1RL, C1S, C2, C3, C4A, C4BPA, C4BPB, C4B_2, C5, C6, C7, C8A, C8B, C8G, C9, CAT, CD14, CD5L, CDC42BPG, CFH, CFHR1, CFHR2, CFHR3, CFHR5, CFI, CFP, CLEC3B, CLU, CNDP1, CNGB3, COL6A1, COL6A3, COMP, CP, CPB2, CPN1, CPN2, CRP, DDHD2, DHX37, DPY19L4, ECM1, EFEMP1, ERN1, F10, F11, F12, F13B, F2, F5, F9, FBLN1, FCGBP, FCN3, FETUB, FGA, FGB, FGG, FN1, GAS6, GC, GOLM1, GP5, GPLD1, GPX3, GSN, GUF1, H2AC20, H2AC25, HABP2, HBA1, HBB, HBD, HELZ2, HGFAC, HLTF, HP, HPR, HPX, HRG, IGFALS, IGFBP3, IGLL1, IGLL5, IQANK1, ITGA1, ITIH1, ITIH2, ITIH3, ITIH4, JCHAIN, KLKB1, KNG1, KRT1, KRT10, KRT14, KRT16, KRT2, KRT9, LBP, LCAT, LCP1, LDHC, LGALS3BP, LPA, LRG1, LTF, LUM, MASP1, MASP2, MBL2, MBTD1, MST1, OR51G2, ORM1, ORM2, OSBPL10, PCYOX1, PF4V1, PGLYRP2, PHLDA1, PIGR, PLG, PLTP, PON1, PPBP, PRDX1, PREPL, PRG4, PRKAG2, PROS1, PROZ, PRSS1, PZP, RBP4, RNF214, SAA1, SAA2, SAA2-SAA4, SACS, SELENOP, SERPINA1, SERPINA3, SERPINA4, SERPINA5, SERPINA6, SERPINA7, SERPINC1, SERPIND1, SERPINF1, SERPINF2, SERPING1, SHBG, SPSB4, SSH3, STXBP5L, TF, TGFBI, THBS1, TMCO1, TNFRSF1A, TSPAN14, TTN, TTR, UGGT2, VPS39, VTN, VWF, WASHC2A, ZNF320, ZSWIM9
